Paper: PMC6479050 (part 1 of 2)
Gene lists read by software from the paper's tables and supplementary files (Rummagene). Names were converted to human gene symbols, whatever the organism studied; row order is not kept.

Column: 41467_2019_9891_MOESM4_ESM.xls-G401-Gene_Symbol
Caption: this study have been deposited in the Gene Expression Omnibus (GEO) under accession code GSE1**2**  Source Data
Genes (530): AARSD1 ABCC9 ABCE1 ACTA2 ACTB ACTL6A ACTN1 ACTN4 AFTPH AGK AHCY AHNAK ALDH18A1 ALDOA ANXA2 ARF1 ARGLU1 ARHGEF12 ASPDH ATAD3A ATAD3B ATP5F1A ATP5F1B ATP5F1C ATP6V1A ATP6V1B1 ATP6V1B2 ATP6V1H BCL7A BCL7C BICRA BICRAL BOP1 BRD9 BST2 BTRC BUB3 C18orf63 C4A CAND1 CBX1 CBX3 CBX5 CCT3 CCT4 CCT6A CCT8 CDK1 CDK11A CDK5RAP2 CEP135 CEP250 CGNL1 CHAF1A CHAF1B CHD4 CKMT1A CKMT2 CLPX CLTC COIL COL11A1 COLGALT1 CPSF6 CPT1A CROCC CSE1L CSNK2A1 CTBP1 CTH DAZAP1 DBN1 DDX17 DDX18 DDX19A DDX21 DDX23 DDX24 DDX39A DDX39B DDX3X DDX3Y DDX47 DDX5 DDX50 DDX52 DDX54 DDX56 DECR2 DES DHX15 DHX9 DIS3 DKC1 DLD DNAJB6 DNAJC10 DNM1 DNM2 EBNA1BP2 EEF1A1 EEF1B2 EEF1D EEF1G EEF2 EFTUD2 EHD4 EIF2S1 EIF2S2 EIF2S3B EIF4A1 EIF4A3 EIF5B ELAVL1 ELK3 ENO1 EWSR1 EZR FAM169A FARSA FARSB FBL FEN1 FLNA FLNB FLNC FLOT1 FLOT2 FTSJ3 FUS GAPDH GAR1 GJA1 GNAS GNL3 GSK3B GTF2H2C GTF2I GTF2IRD2 GTPBP4 H1-0 H1-1 H1-2 H1-5 H2AC1 H2AC7 H2BC1 H2BC3 H3-4 H4C1 HADHB HEATR1 HMGA2 HNRNPA0 HNRNPA1 HNRNPA1L2 HNRNPA2B1 HNRNPA3 HNRNPAB HNRNPC HNRNPCL3 HNRNPD HNRNPDL HNRNPF HNRNPH1 HNRNPH2 HNRNPH3 HNRNPK HNRNPL HNRNPM HNRNPR HNRNPU HNRNPUL1 HSD17B4 HSP90AB1 HSPA1A HSPA1L HSPA2 HSPA5 HSPA8 HSPA9 HSPB1 HSPD1 IGF2BP1 IGF2BP2 IGF2BP3 ILF2 ILF3 IMMT IMP3 INA INCENP INTS3 JPH2 KDM5A KHDRBS1 KHSRP KLHL25 KLHL7 KPNA2 KPNA3 KPNA4 KPNB1 KRI1 LARP7 LAS1L LDHA LDHB LMNA LONP1 LRAT LUC7L3 LYZ LZTFL1 MACROH2A1 MACROH2A2 MAP1A MATR3 MCM3AP MDH2 MIB1 MOV10 MSANTD3 MTHFD1 MVP MYBBP1A MYH10 MYH11 MYH9 MYL6B MYO1C MYO1G NAMPT NAP1L1 NAT10 NCBP1 NCOA5 NFIC NHERF2 NHP2 NMD3 NMNAT1 NOC2L NOC3L NOL9 NOLC1 NONO NOP10 NOP2 NOP56 NOP58 NPM1 NR2F1 NSA2 NUCLEOLIN NUMA1 NUP107 NUP133 NUP160 NUP188 NUP205 NUP214 NUP85 NUP93 NUP98 NWD2 NXF1 OAT ODF2 ORC5 PA2G4 PABPC1 PABPC4 PAICS PALS1 PARP1 PARP4 PARVA PCBP1 PCBP2 PCK2 PCNA PCNT PCYT1A PDCD11 PDIA3 PDLIM7 PDS5A PES1 PFKL PFKP PGAM1 PGAM5 PHB1 PHB2 PHF14 PHF6 PHGDH PKM PLXNA3 POGZ POLR1A POLR1C POLR1G PPIA PPIB PPP1CA PRDX1 PRDX6 PRKDC PRP4K PRPF19 PRPF31 PRPF40A PRPF6 PRPF8 PRPH PSIP1 PSMC1 PSMC2 PSMC4 PSMC5 PSMC6 PSMD3 PTBP1 PTPN12 PUF60 PYGB RAB3GAP2 RAD50 RAE1 RALY RAN RANBP2 RANGAP1 RARS1 RBBP4 RBM12B RBM14 RBM15 RBM20 RBM39 RBMX RCL1 RFC1 RFC2 RFC3 RFC5 RHOH RING1 RPA1 RPA2 RPL10A RPL11 RPL12 RPL13 RPL13A RPL14 RPL15 RPL17 RPL18 RPL18A RPL19 RPL21 RPL22 RPL23 RPL24 RPL26L1 RPL27 RPL28 RPL29 RPL3 RPL31 RPL35A RPL37A RPL38 RPL4 RPL6 RPL7 RPL7A RPL8 RPL9 RPLP0 RPN1 RPS13 RPS14 RPS15A RPS16 RPS18 RPS2 RPS20 RPS23 RPS27L RPS3 RPS3A RPS6 RPS8 RPS9 RPSA RRP12 RRP9 RRS1 RSL1D1 RUFY3 RUVBL1 SAFB SAMM50 SAP30BP SENP3 SERPINH1 SETD1A SF3A1 SF3B1 SF3B3 SF3B4 SF3B6 SFPQ SHMT2 SLC25A1 SLC25A12 SLC25A13 SLC25A22 SLC25A3 SLC25A4 SLC25A5 SLC25A6 SMARCA2 SMARCA4 SMARCC1 SMARCC2 SMARCD1 SMC1A SMC3 SNRNP200 SNRPA SNRPA1 SNRPB SNRPC SNRPD2 SNRPD3 SNRPE SNU13 SNX8 SPTLC1 SRBD1 SRCIN1 SRRM1 SRRM2 SRSF1 SRSF10 SRSF3 SRSF4 SRSF6 SRSF7 SRSF9 SSBP1 STOML2 SUGP2 SYNCRIP SYNE1 SZT2 TAF15 TARDBP TBC1D10C TCERG1 TCP1 TEX10 TFCP2 TGM2 THOC2 TIMM50 TKT TMEM263 TMEM33 TMPO TOP1 TOP1MT TOP2A TOP2B TOR1AIP1 TPR TRA2A TRA2B TRANK1 TRAP1 TRIM21 TRIM27 TRIM28 TRIP12 TRMT10C TUBA1A TUBA1C TUBB TUBB1 TUBB2A TUBB3 TUBB4A TUBB4B TUBB6 TUBG1 TUFM U2AF1 UBA52 UBP1 UGDH UQCRC1 UTP15 UTP20 UTP4 UTRN VARS1 VDAC2 VIM VRK1 WDR12 WDR82 XPC XPO1 XRCC5 XRCC6 YARS1 YBX1 YWHAG YWHAZ YY1 ZC3HC1 ZFP64 ZMYM3 ZNF326 ZSWIM9

Column: 41467_2019_9891_MOESM4_ESM.xls-BT16-Gene_Symbol
Caption: this study have been deposited in the Gene Expression Omnibus (GEO) under accession code GSE1**2**  Source Data
Genes (635): AARSD1 AATF ABCF1 ABCF2 ACIN1 ACOX1 ACTA2 ACTB ACTL6A ACTN1 AHCTF1 AHDC1 AHNAK AKAP17A AKAP8 AKAP8L ALYREF ANKRD11 ANXA2 APOBEC3F AQR ARF1 ARF4 ARGLU1 ARHGEF12 ARL6IP4 ATAD3A ATP5F1A ATP5F1B ATP5F1C BAG2 BANF1 BAZ1B BBX BCAS2 BCL7A BCL7C BCLAF1 BICRA BICRAL BMS1 BOP1 BRD1 BRD9 BRIX1 BST2 BUD13 C18orf63 C1orf35 C4A CACTIN CBX1 CBX3 CBX5 CBX8 CCDC106 CCDC137 CCSER1 CDC5L CDK11A CDK13 CDKN2A CEBPZ CENPV CETN2 CHAF1A CHAF1B CHAMP1 CHLSN CHMP2A CHMP4B CKB CLTC CMAS CMSS1 COA6 COIL CPSF4 CPSF6 CPT1A CRNKL1 CSNK2A1 CSNK2A2 CSNK2B CTCF CTNND1 CYP51A1 DBN1 DDX10 DDX17 DDX18 DDX21 DDX23 DDX24 DDX27 DDX31 DDX39A DDX3X DDX41 DDX46 DDX47 DDX49 DDX5 DDX50 DDX51 DDX52 DDX54 DDX55 DDX56 DECR2 DEK DES DHX15 DHX30 DHX37 DHX8 DHX9 DIMT1 DKC1 DNAJB11 DNTTIP2 DPM1 DYNLL1 EBNA1BP2 ECH1 EEF1A1 EEF1G EFTUD2 EIF2A EIF4A1 EIF4A3 EIF6 ELAVL1 EMD EML3 ENO1 ERH EWSR1 EXOSC10 EXOSC9 EZR FAU FBL FBXO11 FGF2 FIP1L1 FLOT1 FLOT2 FMR1 FTSJ3 FUS FXR1 FXR2 GAPDH GAR1 GLYR1 GNL2 GNL3 GPATCH4 GRWD1 GTPBP4 GZF1 H1-0 H1-1 H1-10 H1-2 H1-5 H2AC1 H2BC1 H2BC3 H3-4 H4C1 HADHA HELZ2 HMGA1 HMGCL HNRNPA0 HNRNPA1L2 HNRNPA2B1 HNRNPA3 HNRNPAB HNRNPC HNRNPCL1 HNRNPD HNRNPDL HNRNPF HNRNPH1 HNRNPH2 HNRNPH3 HNRNPK HNRNPL HNRNPM HNRNPR HNRNPU HNRNPUL1 HP1BP3 HSD17B10 HSD17B4 HSDL2 HSP90AB1 HSP90B1 HSPA1A HSPA1L HSPA2 HSPA5 HSPA8 HSPA9 ILF2 ILF3 IMP3 IMP4 INA ISG20L2 ITIH3 KLF13 KNOP1 KPNA1 KPNA2 KPNA3 KRI1 KRR1 LACTB LARP1 LARP7 LAS1L LBR LENG8 LGALS1 LLPH LMNA LMNB1 LTV1 LUC7L LUC7L2 LUC7L3 LYAR LYZ MACF1 MACROH2A1 MACROH2A2 MAGOHB MAK16 MATR3 MCM7 METAP1 MIS18A MOV10 MPHOSPH10 MRPL11 MRPL54 MRPS22 MRPS23 MRTO4 MSH2 MSH6 MSI1 MSI2 MTREX MYBBP1A MYEF2 MYH10 MYH11 MYH9 MYO1C NAT10 NCBP1 NCBP2 NCOA5 NFIA NGDN NHP2 NIFK NIP7 NIPBL NKAPL NKRF NMNAT1 NOC3L NOC4L NOL10 NOL6 NOL8 NOL9 NOLC1 NOM1 NONO NOP10 NOP14 NOP2 NOP53 NOP56 NOP58 NPM1 NRG1 NSA2 NSD2 NUCLEOLIN NUDT21 NUMA1 ORC1 PABPC1 PABPC4 PABPN1 PAK1IP1 PARP1 PAXBP1 PCBP1 PCBP2 PCNT PDCD11 PDLIM7 PES1 PGAM5 PHF2 PHF5A PHF6 PHF8 PHRF1 PINX1 PIP POGZ POLDIP3 POLR1A POLR1C POLR1F POLR1G POLR2E POP1 PPAN PPIB PPIG PPP1CA PPP1CB PPP1CC PRDX1 PRKAR2A PRKDC PRMT1 PRP4K PRPF19 PRPF38A PRPF38B PRPF40A PRPF6 PRPF8 PRPH PRR14 PSMC6 PUF60 PUM3 PURA PWP1 RALGAPA2 RALY RAN RBBP4 RBBP6 RBFOX1 RBM12B RBM14 RBM15 RBM15B RBM19 RBM22 RBM25 RBM27 RBM28 RBM34 RBM39 RBM4 RBM4B RBM6 RBM8A RBMX RBMX2 RCC2 RCL1 REPIN1 REXO4 RFC1 RFC2 RFC3 RFC4 RFC5 RHOA RING1 RMP64 RNPS1 RPA1 RPF1 RPF2 RPL10 RPL10A RPL10L RPL11 RPL12 RPL13 RPL13A RPL14 RPL15 RPL18 RPL18A RPL19 RPL21 RPL22 RPL23 RPL23A RPL24 RPL26L1 RPL27 RPL27A RPL28 RPL29 RPL3 RPL30 RPL31 RPL32 RPL34 RPL35 RPL35A RPL36 RPL36A RPL37A RPL38 RPL3L RPL4 RPL5 RPL6 RPL7 RPL7A RPL7L1 RPL8 RPL9 RPLP0 RPLP1 RPLP2 RPS13 RPS14 RPS15A RPS16 RPS17 RPS18 RPS2 RPS20 RPS23 RPS24 RPS26 RPS27L RPS3 RPS3A RPS4X RPS6 RPS7 RPS8 RPS9 RRAS RRAS2 RRP1 RRP12 RRP15 RRP1B RRP7A RRP8 RRP9 RRS1 RSBN1 RSBN1L RSL1D1 RSL24D1 RSRC2 RTCB RUVBL1 RUVBL2 SAFB SAP30BP SART1 SART3 SCAF1 SCAF11 SCP2 SENP3 SENP7 SERPINH1 SF3A1 SF3B1 SF3B2 SF3B3 SF3B4 SF3B6 SFPQ SLC25A4 SLC25A5 SLC25A6 SLIT1 SLIT2 SLX9 SMARCA1 SMARCA2 SMARCA4 SMARCA5 SMARCC1 SMARCC2 SMARCD1 SMN1 SNIP1 SNRNP200 SNRNP40 SNRNP70 SNRPA SNRPA1 SNRPB SNRPB2 SNRPD1 SNRPD2 SNRPD3 SNRPE SNRPF SNU13 SNW1 SON SPOUT1 SRBD1 SREK1 SRP14 SRPK1 SRPK2 SRRM1 SRRM2 SRSF1 SRSF10 SRSF11 SRSF2 SRSF3 SRSF4 SRSF5 SRSF6 SRSF7 SRSF9 SSBP1 SSRP1 STAU1 STEEP1 SUGP2 SUN2 SUPT16H SURF6 SYNCRIP TAF15 TAF1C TARDBP TBC1D10C TBL3 TBR1 TCOF1 TENT4B TEX10 TFCP2 TFIP11 THAP11 THRAP3 TIMM44 TIMM50 TJP2 TMA16 TMPO TNFRSF10B TOP1 TOP1MT TOP2A TOP2B TRA2A TRA2B TRIM26 TRIM27 TRIM28 TRIP12 TRMT10C TTF1 TUBA1A TUBB TUBB1 TUBB2A TUBB3 TUBB4A TUBB4B TUBB6 TUBG1 TUFM TWNK U2AF1 U2AF2 U2SURP UBA52 UBP1 UBTF UGT2B15 UPF1 URB1 UTP11 UTP14A UTP15 UTP18 UTP3 UTP4 VIM WDR12 WDR46 WDR5 WDR74 WDR82 WTAP XPC XPR1 XRCC5 XRCC6 XRN2 YBX1 YBX3 YLPM1 ZBTB11 ZC3H13 ZC3HAV1 ZCCHC17 ZFX ZMYND11 ZNF114 ZNF326 ZNF383 ZNF512 ZNF574 ZNF638 ZNF644 ZNF668 ZNF770 ZSWIM9

Column: 41467_2019_9891_MOESM4_ESM.xls-TTC549-Gene_Symbol
Caption: this study have been deposited in the Gene Expression Omnibus (GEO) under accession code GSE1**2**  Source Data
Genes (325): AARSD1 AATF ACIN1 ACTA2 ACTB ACTL6A AHCTF1 AP3B1 ARHGEF12 ARHGEF17 ATAD2 ATP5F1A ATP5F1B ATP6V1B2 BANF1 BCL7A BCL7C BICRA BICRAL BMS1 BOP1 BRD9 BRIX1 C18orf63 C4A CAPS2 CBX5 CCSAP CDC5L CDK5RAP2 CEP104 CEP128 CEP135 CEP192 CEP250 CEP57 CHAF1A CHAF1B CHMP4B CLPX CLTC CNTROB COA6 COIL COL1A1 COL3A1 CROCC DCAF13 DDX10 DDX17 DDX18 DDX21 DDX39A DDX41 DDX47 DDX5 DDX50 DDX56 DECR2 DES DHX15 DHX9 DKC1 DNTTIP2 EEF1A1 EFHB EFTUD2 EIF4A1 EIF4A3 EIF6 ELAVL1 EMD EML3 ENO1 FARSA FARSB FAU FBL FUS GAR1 GNB1 GNL3 GTPBP4 H1-0 H1-1 H1-10 H1-2 H1-5 H2AC1 H2AZ2 H2BC1 H2BC3 H3-4 H4C1 HDAC1 HEATR1 HIC2 HMG20A HMGA2 HNRNPA0 HNRNPA2B1 HNRNPA3 HNRNPC HNRNPCL1 HNRNPD HNRNPDL HNRNPF HNRNPH1 HNRNPK HNRNPL HNRNPM HNRNPR HNRNPU HNRNPUL1 HP1BP3 HSD17B10 HSD17B4 HSPA1L HSPA2 HSPA5 HSPA8 HSPA9 HSPB1 IGF2BP1 IL16 ILF2 ILF3 IMP3 IMP4 INA JPH2 KPNA2 KRR1 LARP7 LCK LIN28A LMNA LYZ MACROH2A1 MACROH2A2 MAGOHB MAK16 MATR3 MEST MICU1 MIS18A MKI67 MLF2 MSANTD3 MYH10 MYH11 MYH9 MYL6 MYL6B MYO1C NHP2 NIFK NMNAT1 NOL6 NOLC1 NONO NOP10 NOP2 NOP56 NOP58 NPM1 NUCLEOLIN ODF2 OIP5 PABPC1 PABPC4 PABPN1 PARP1 PCBP1 PCBP2 PCNT PDCD11 PDLIM7 PES1 PINX1 POGZ PPAN PRKAR2A PRKDC PRPF19 PRPF40A PRPH PRR14 PUF60 RALY RAN RBBP4 RBM28 RBM34 RBM39 RBMX RCL1 RFC1 RNPS1 RPA1 RPF2 RPL10 RPL10A RPL11 RPL12 RPL13 RPL13A RPL14 RPL15 RPL18 RPL21 RPL23 RPL24 RPL26L1 RPL27 RPL27A RPL28 RPL29 RPL3 RPL30 RPL31 RPL34 RPL35 RPL35A RPL36 RPL38 RPL3L RPL4 RPL5 RPL6 RPL7 RPL7A RPL8 RPLP0 RPLP1 RPLP2 RPS13 RPS14 RPS16 RPS2 RPS20 RPS26 RPS3 RPS3A RPS6 RPS8 RRP9 RRS1 RSL1D1 RUVBL1 RUVBL2 SENP7 SERPINH1 SF3B1 SF3B2 SF3B3 SF3B6 SLC25A5 SMARCA2 SMARCA4 SMARCA5 SMARCC1 SMARCC2 SMARCD1 SNRNP40 SNRPA1 SNRPB SNRPD2 SNRPD3 SNRPE SNU13 SRRM2 SRSF1 SRSF10 SRSF3 SRSF4 SRSF6 SRSF7 SRSF9 SSRP1 STAU1 SUPT16H SYNCRIP TARDBP TBC1D31 TCF20 TFCP2 TFCP2L1 THRAP3 TOP1 TOP1MT TOP2A TOP2B TPM1 TRA2A TRA2B TRIM27 TRIM28 TRMT10C TUBA1A TUBB TUBB1 TUBB2A TUBB3 TUBB4A TUBB4B TUBB6 U2AF1 UBA52 UBP1 UBTF VIM VPS8 VRK3 WDR12 WDR43 XPC XRCC5 XRCC6 YBX1 YBX3 ZMYND11 ZNF638 ZNF644 ZSWIM9

Column: 41467_2019_9891_MOESM4_ESM.xls-TTC709-Gene_Symbol
Caption: this study have been deposited in the Gene Expression Omnibus (GEO) under accession code GSE1**2**  Source Data
Genes (754): AARSD1 AATF ABCF1 ACIN1 ACOT7 ACTA2 ACTB ACTBL2 ACTG1 ACTL6A ACTN1 ACTN4 ACTR1A ACTR2 AFG2A AFG2B AHCTF1 AKAP17A AKAP8L ALYREF ANKRD11 APOBEC3C APOBEC3F ARF1 ARF4 ARGLU1 ARHGEF12 ARPC4 ATAD3A ATP5F1A ATP5F1B ATP5F1C ATP6V0A1 ATP6V0D1 ATP6V1A ATP6V1B1 ATP6V1B2 ATP6V1E1 ATP6V1G1 BANF1 BAZ1A BAZ1B BCLAF1 BICRA BICRAL BLNK BMPER BMS1 BOP1 BRD1 BRD9 BRIX1 BUB3 BUD13 BYSL C4A C8orf33 CA4 CALR CANX CAPZA1 CAPZA2 CAPZB CAVIN1 CBX5 CCDC137 CCDC86 CCNY CCNYL1 CD59 CDC5L CDCA2 CDK1 CDK11A CEBPZ CENPB CENPV CEP57 CEP78 CFL1 CHAF1A CHAF1B CHD1 CHD2 CHLSN CHTOP CIRBP CKAP4 CKB CLTC CMAS COIL CORO1C CORO2B CPSF6 CPSF7 CSNK1A1 CSNK1D CSRP1 CTBP2 CTNND1 CXXC1 CYB5R3 CYBRD1 DAZAP1 DBN1 DCAF13 DDX10 DDX17 DDX18 DDX21 DDX24 DDX27 DDX31 DDX39A DDX3X DDX41 DDX47 DDX49 DDX5 DDX50 DDX51 DDX52 DDX54 DDX55 DDX56 DECR2 DEK DES DHX15 DHX30 DHX37 DHX8 DHX9 DIMT1 DKC1 DNAJA1 DNAJA3 DNAJB1 DNAJB11 DNAJC9 DNTTIP2 EBNA1BP2 EEF1A1 EEF1B2 EEF1G EEF2 EFHD1 EFHD2 EFTUD2 EHMT1 EIF2AK2 EIF2S1 EIF4A1 EIF4A3 EIF5B EIF6 ELAVL1 EMG1 EML3 ENO1 EPB41L5 EPHA2 EPHA5 EPHA7 ERH EXOSC10 EXOSC2 EXOSC3 EXOSC6 EXOSC8 EXOSC9 EZH2 FAM76B FARP1 FAU FBL FIP1L1 FLII FLNA FLOT1 FLOT2 FRMPD4 FTSJ3 FUS FXR2 FYN GAPDH GAR1 GLIPR2 GLYR1 GMCL1 GNA11 GNAI2 GNAI3 GNAS GNL2 GNL3 GPATCH4 GRWD1 GSN GTF3C1 GTF3C2 GTF3C4 GTPBP4 GZF1 H1-0 H1-1 H1-10 H1-2 H1-5 H2AC1 H2AC21 H2BC1 H2BC3 H3-4 H4C1 HADHA HDAC1 HEATR1 HMGA1 HNRNPA0 HNRNPA1 HNRNPA1L2 HNRNPA2B1 HNRNPA3 HNRNPAB HNRNPC HNRNPCL1 HNRNPD HNRNPDL HNRNPF HNRNPH1 HNRNPH2 HNRNPK HNRNPL HNRNPM HNRNPR HNRNPU HNRNPUL1 HP1BP3 HSD17B10 HSD17B11 HSD17B4 HSP90AA1 HSP90AB1 HSP90B1 HSPA1A HSPA1L HSPA2 HSPA5 HSPA8 HSPA9 HSPB1 HSPD1 IGF2BP1 IGF2BP2 IGF2BP3 ILF2 ILF3 IMP3 IMP4 INA IQGAP1 IRS4 ISG20L2 KAT6B KAT7 KHDRBS1 KIAA1217 KIF23 KMT2A KNOP1 KPNA1 KPNA2 KPNA3 KPNA4 KPNA6 KPNB1 KRI1 KRR1 L1TD1 LACTB LARP7 LAS1L LDHA LENG8 LGALS1 LGALS8 LIMA1 LLGL1 LLPH LRRFIP2 LUC7L LUC7L2 LUC7L3 LYAR LYZ MACROH2A1 MACROH2A2 MAK16 MAP1B MATR3 MCM7 MDC1 MEAF6 MECP2 MEPE MEST METAP1 MIS18A MKI67 MOV10 MPHOSPH10 MRPL11 MRPL54 MRPS22 MRTO4 MSL1 MT-CO2 MTREX MYADM MYBBP1A MYEF2 MYH10 MYH11 MYH14 MYH9 MYL12A MYL6 MYL6B MYL9 MYO18A MYO1A MYO1B MYO1C MYO5A MYO6 MYOM1 N4BP2L2 NAP1L1 NAT10 NCBP1 NEXN NFIB NGDN NHP2 NIFK NIP7 NKRF NLE1 NMNAT1 NOC3L NOC4L NOL10 NOL11 NOL12 NOL6 NOL7 NOL9 NOLC1 NOM1 NONO NOP10 NOP14 NOP16 NOP2 NOP53 NOP56 NOP58 NPM1 NPM3 NSA2 NSD1 NSD2 NSG1 NUCLEOLIN NUDT21 NUSAP1 ODF2 OIP5 P4HA1 PA2G4 PABPC1 PABPC4 PABPN1 PACSIN3 PAK1IP1 PARP1 PATZ1 PCBP1 PCBP2 PCDH10 PDCD11 PDIA3 PDLIM7 PDS5B PELP1 PES1 PFN1 PGAM5 PHB2 PHF2 PHF6 PHGDH PHRF1 PI15 PINX1 PKP2 PLCD3 PLRG1 POLR1A POLR1B POLR1C POLR1E POLR1F POLR1G POLR2E POLR2H POP1 POT1 PPAN PPIB PPIG PPP1CA PPP1CC PRDM15 PRDM2 PRKDC PRP4K PRPF19 PRPF38B PRPF40A PRPF8 PRPH PRSS56 PSIP1 PSPC1 PTBP1 PUF60 PUM3 PURA PWP1 PWP2 RACGAP1 RACK1 RALY RAN RAP2B RBBP4 RBBP6 RBM10 RBM12B RBM14 RBM15 RBM15B RBM19 RBM25 RBM28 RBM34 RBM39 RBM42 RBM4B RBM5 RBMX RBMX2 RCC1 RCC2 RCL1 RCN2 REXO4 RFC1 RFC2 RFC4 RFC5 RIOX1 RNF2 RNPS1 RPF1 RPF2 RPL10 RPL10A RPL11 RPL12 RPL13 RPL13A RPL14 RPL15 RPL18 RPL18A RPL19 RPL21 RPL22 RPL23 RPL23A RPL24 RPL26L1 RPL27 RPL27A RPL28 RPL29 RPL3 RPL30 RPL31 RPL32 RPL34 RPL35 RPL35A RPL36 RPL36A RPL37A RPL38 RPL4 RPL5 RPL6 RPL7 RPL7A RPL7L1 RPL8 RPL9 RPLP0 RPLP1 RPLP2 RPN1 RPS11 RPS13 RPS14 RPS15A RPS16 RPS17 RPS18 RPS2 RPS20 RPS23 RPS24 RPS25 RPS26 RPS27L RPS28 RPS3 RPS3A RPS4X RPS4Y1 RPS6 RPS7 RPS8 RPS9 RPSA RRP1 RRP12 RRP15 RRP1B RRP7A RRP8 RRP9 RRS1 RSBN1 RSBN1L RSL1D1 RSL24D1 RSRC2 RUVBL1 RUVBL2 S100B SACK1G SCAF11 SCP2 SENP3 SENP5 SERPINH1 SF3A1 SF3A3 SF3B1 SF3B3 SFPQ SGPL1 SLC25A3 SLC25A4 SLC25A5 SLC25A6 SLX9 SMARCA1 SMARCA2 SMARCA4 SMARCA5 SMARCAD1 SMARCC1 SMARCD1 SMN1 SNAP23 SNIP1 SNRNP70 SNRPA SNRPA1 SNRPB SNRPB2 SNRPD1 SNRPD2 SNRPD3 SNRPE SNU13 SON SORBS2 SPIN1 SPOUT1 SPTAN1 SPTBN1 SPTY2D1 SRBD1 SREK1 SRFBP1 SRP14 SRP72 SRP9 SRPK1 SRRM1 SRRM2 SRSF1 SRSF10 SRSF11 SRSF2 SRSF3 SRSF4 SRSF5 SRSF6 SRSF7 SRSF9 SSB SSBP1 SSRP1 STAU1 STK10 SUB1 SUGP2 SUPT16H SURF6 SYNCRIP SYT11 TAF1A TAF1B TAF1C TAF6L TARDBP TBL3 TCOF1 TCP1 TENT4B TEX10 TFCP2 THAP11 THRAP3 TIMP3 TJP1 TJP2 TMOD2 TMOD3 TOE1 TOP1 TOP1MT TOP2A TOP2B TPI1 TPM1 TPM2 TPM3 TPM4 TRA2A TRA2B TRAF1 TRIM26 TRIM27 TRIM28 TRIM41 TRIP12 TRMT10C TRMT1L TRMT6 TTF1 TUBA1A TUBB TUBB1 TUBB2A TUBB3 TUBB4A TUBB6 TUFM U2AF1 U2AF2 U2SURP UBA52 UBP1 UBTF UHRF1 UPF1 URB1 UTP11 UTP14A UTP15 UTP18 UTP20 UTP3 UTP4 UTP6 VIM VTN WDR1 WDR12 WDR18 WDR3 WDR36 WDR43 WDR46 WDR5 WDR6 WDR74 WDR75 XPC XPO1 XRCC5 XRCC6 XRN2 YBX1 YBX3 YES1 YWHAB YWHAG YWHAH YWHAQ YWHAZ YY1 ZC3H13 ZC3H18 ZC3HAV1 ZCCHC17 ZCCHC7 ZCRB1 ZFP62 ZFP64 ZFR ZFX ZKSCAN1 ZMYND11 ZNF189 ZNF207 ZNF281 ZNF317 ZNF320 ZNF512 ZNF574 ZNF638 ZNF644 ZNF701 ZNF770 ZNF800

Column: 41467_2019_9891_MOESM4_ESM.xls-TOV21G-Gene_Symbol
Caption: this study have been deposited in the Gene Expression Omnibus (GEO) under accession code GSE1**2**  Source Data
Genes (567): AARSD1 ACIN1 ACTA2 ACTB ACTL6A ACTN1 ACTN4 ACTR2 ACTR3 ACTR3B AHCTF1 AKAP17A AKAP9 ALDOA ALYREF ANXA2 AP2A1 AP2B1 ARGLU1 ARHGEF12 ARPC1A ARPC2 ARPC3 ARPC4 ARPC5 ARPC5L ASXL1 ATAD3A ATG2A ATP5F1A ATP5F1B ATP5F1C ATP6V1A ATP6V1B2 BAG2 BANF1 BAZ1B BBX BCL7A BCL7C BCLAF1 BICRA BICRAL BMS1 BOP1 BRD9 BRIX1 BUD13 BYSL C12orf57 C18orf63 C1orf35 C4A CALM1 CAPZA1 CAPZA2 CAPZB CBX5 CCNY CCT4 CCT6A CCT8 CDC5L CDK1 CEBPZ CEP250 CHAF1A CHAF1B CHD1 CHLSN CHMP2A CHMP3 CHMP4B CLTA CLTC CMAS COIL CORO1C CPM CROCC CSF2RB CSNK2A1 CSNK2A2 CTCF CTTN DBN1 DCAF13 DDX10 DDX17 DDX18 DDX21 DDX24 DDX27 DDX31 DDX39A DDX3X DDX41 DDX46 DDX47 DDX5 DDX50 DDX52 DDX54 DDX56 DECR2 DES DHX15 DHX30 DHX37 DHX9 DKC1 DNAJB11 DNTTIP2 DSG2 EBNA1BP2 EEF1A1 EEF1D EFHD2 EFR3A EFTUD2 EIF4A1 EIF4A2 EIF4A3 EIF6 ELAVL1 EMD EML3 ENO1 EWSR1 EZH2 FARP1 FARSA FAU FBL FIP1L1 FLII FLNA FLOT1 FLOT2 FTSJ3 FUS FXR1 FXR2 FYN FYTTD1 GAPDH GAR1 GLYR1 GNA11 GNAI1 GNAI2 GNAI3 GNAS GNB1 GNG12 GNL2 GNL3 GPATCH4 GPC4 GPRC5A GPRC5C GPT2 GSN GTPBP4 H1-0 H1-1 H1-10 H1-2 H1-3 H2AC1 H2AC4 H2AZ2 H2BC1 H2BC3 H3-4 H4C1 HCK HDAC1 HIP1R HNRNPA0 HNRNPA2B1 HNRNPA3 HNRNPAB HNRNPC HNRNPCL1 HNRNPD HNRNPDL HNRNPF HNRNPH1 HNRNPH2 HNRNPH3 HNRNPK HNRNPL HNRNPM HNRNPR HNRNPU HNRNPUL1 HP1BP3 HSD17B4 HSP90AA1 HSP90AB1 HSP90B1 HSPA1L HSPA2 HSPA5 HSPA8 HSPA9 IGF2BP1 IGF2BP3 ILF2 ILF3 IMP3 INA ISG20L2 IST1 KHDRBS1 KIF20B KNOP1 KPNA2 KRI1 KRR1 LACTB LARP7 LAS1L LBR LDHA LGALS1 LGALS8 LIMA1 LMNA LRRFIP2 LUC7L LUC7L2 LUC7L3 LYAR LYN MACROH2A1 MACROH2A2 MAGOHB MAK16 MAL2 MARF1 MAT2A MATR3 MFSD1 MIS18A MKI67 MOXD1 MPHOSPH10 MRPL11 MRPL54 MRTO4 MSANTD3 MTREX MYBBP1A MYEF2 MYH10 MYL12A MYL6 MYL6B MYO18A MYO1A MYO1B MYO1C MYO1D MYO1E MYO6 NFIA NFIC NGDN NHP2 NIFK NIP7 NIPBL NKRF NLE1 NMNAT1 NOC3L NOC4L NOL6 NOLC1 NOM1 NONO NOP10 NOP14 NOP16 NOP2 NOP56 NOP58 NPM1 NSD2 NUCLEOLIN NUMA1 ODF2 OIP5 P4HA1 PABPC1 PABPC4 PABPN1 PACSIN3 PAK1IP1 PARP1 PCBP1 PCBP2 PCNT PCYT1A PDCD11 PDIA3 PES1 PFKL PFKP PGAM5 PHB2 PHF6 PHLDB2 PINX1 PKM PNN POP1 PPAN PPP1CA PPP1CC PPP1R9A PRDX1 PRKAR2A PRKDC PRP4K PRPF19 PRPF40A PRPF6 PRPF8 PRPH PRR14 PUF60 PUM3 PWP2 RALY RAN RBBP4 RBBP6 RBM14 RBM15 RBM28 RBM34 RBM39 RBM4B RBM8A RBMX RBMX2 RCL1 REPIN1 RFC1 RFC2 RFC4 RFC5 RFTN1 RGS19 RING1 RMP64 RNF2 RNPS1 RP2 RPF2 RPL10 RPL10A RPL10L RPL11 RPL12 RPL13 RPL13A RPL14 RPL15 RPL17 RPL18 RPL18A RPL19 RPL21 RPL22 RPL22L1 RPL23 RPL23A RPL24 RPL26L1 RPL27 RPL27A RPL28 RPL29 RPL3 RPL30 RPL31 RPL32 RPL34 RPL35 RPL35A RPL36 RPL37A RPL38 RPL3L RPL4 RPL5 RPL6 RPL7 RPL7A RPL7L1 RPL8 RPL9 RPLP0 RPLP1 RPLP2 RPS13 RPS14 RPS15A RPS16 RPS18 RPS19BP1 RPS2 RPS23 RPS24 RPS26 RPS3 RPS3A RPS4X RPS6 RPS8 RPS9 RRAS RRAS2 RRP12 RRP1B RRP7A RRP8 RRP9 RRS1 RSBN1 RSBN1L RSL1D1 RSL24D1 RSPRY1 RUVBL1 RUVBL2 SCIN SCP2 SENP3 SENP7 SERPINH1 SF3A1 SF3A3 SF3B1 SF3B2 SF3B3 SF3B6 SFPQ SLC25A4 SLC25A5 SLC25A6 SLC34A2 SMARCA2 SMARCA4 SMARCA5 SMARCC1 SMARCC2 SMARCD1 SMPDL3B SNAP23 SNIP1 SNRNP200 SNRPA1 SNRPB SNRPB2 SNRPD1 SNRPD2 SNRPD3 SNRPE SNRPF SNU13 SNW1 SPTAN1 SPTB SPTBN1 SQSTM1 SRPK1 SRPK2 SRRM1 SRRM2 SRSF1 SRSF10 SRSF11 SRSF2 SRSF3 SRSF4 SRSF5 SRSF6 SRSF7 SRSF9 SSBP1 SSRP1 STAU1 SUGP2 SUPT16H SYNCRIP TARDBP TBC1D10C TCP1 TENT4B TFCP2 TFCP2L1 THRAP3 TJP2 TMOD3 TMPO TOP1 TOP1MT TOP2A TOP2B TPI1 TPM1 TPM3 TRA2A TRA2B TRIM27 TRIM28 TSC22D1 TTF1 TUBA1A TUBA4A TUBB TUBB1 TUBB2A TUBB3 TUBB4A TUBB4B U2AF1 U2AF2 UBA52 UBP1 UBTD1 UBTF UTP14A UTP15 UTP18 UTP3 UTP6 VIM VRK3 WDR12 WDR18 WDR36 WDR43 WDR46 WDR5 WDR74 WRAP53 XPC XRCC5 XRCC6 XRN2 YBX1 YBX3 YES1 YWHAB YWHAG YWHAZ ZC3H13 ZC3HAV1 ZNF512 ZNF644 ZNF768
